Paper: PMC12787963
Source: Rummagene, which extracts columns of genes from supplementary tables. Genes are given as human symbols even where the study used another organism, and not in the table's order.

Column: plants-15-00033.nxml-Table_1-CD_Markers
Genes (7): CD19, CD4, CD80, CD8A, CTLA4, NCAM1, SDC1
